Gene lists read by software from the paper's tables and supplementary files (Rummagene). Names were converted to human gene symbols, whatever the organism studied; row order is not kept.

Genes (8): A2M, APOD, FABP3, FTH1, HBB, JCHAIN, TFRC, TTR
Column: main.nxml--GENES
Caption: d1 CD osteoporosis positive vs CD osteoporosis negative (**Table 5**)  Significantly regulated proteins in SCP-1 cells after treatment with osteoporosis positive CD sera (Ost+/Ost−; p < 0.05)HBBHBA1/2FABP3JCHAINTTRTFRCAPODFASN FASHSD17B12 SDR12C1A2M CPAMD5 FWP007FTH1 FTH FTHL6 OK/SW-cl.84 PIG15

Paper: PMC6039964
